Paper: PMC7581629
Gene lists read by software from the paper's tables and supplementary files (Rummagene). Names were converted to human gene symbols, whatever the organism studied; row order is not kept.

Column: 41375_2020_828_MOESM1_ESM.docx-0-Antigen
Caption: Supplementary Information
Genes (6): WT1 MUC1 PRAME SSX2 TP53 GAPDH
